Paper: PMC7931603
Source: Rummagene, which extracts columns of genes from supplementary tables. Genes are given as human symbols even where the study used another organism, and not in the table's order.

Column: 13075_2021_2444_MOESM1_ESM.xlsx-Supp_Table_4-Unnamed_3
Caption: For genetic variants in Table S**2**  Additional file 1: Table S1. Sex-stratified population attributable and average attributable fractions for environmental and endogenous risk exposures for hyperuricaemia. Table S2. Population attributable and average attributable fractions for 30 genetic risk exposures for hyperuricaemia. Table S3. Causal effects of dietary habits on urate levels: Mendelian randomisation results. Table S4. Genetic variants comprising the four dietary habit instrumental variables
Genes (35): XKR6 UBR3 LY6H ZCCHC2 FAM76B CHST10 SATB1 TMCC3 SEC16B CTSF WSCD2 GULP1 FAIM2 NECTIN2 FTO RGS17 SUPT4H1 AKT3 MNT ABHD5 CYP21A2 LAMA3 NEGR1 OR10G3 MAD1L1 BARHL2 SEMA6D DEPDC5 MC4R CEP170 NDUFS3 DPP6 POMC MGST2 HLA-DQB1
